Paper: PMC8693311
Gene lists read by software from the paper's tables and supplementary files (Rummagene). Names were converted to human gene symbols, whatever the organism studied; row order is not kept.

Column: main.nxml--Causative_Gene
Caption: with DC (45 untreated and nine androgen-treated, one of whom had pre-and post-androgen data), 7**2**  Androgen dose and treatment duration in study subjectsTERCTINF2PARNRTEL1WRAP53DKC1Unknown
Genes (5): PARN DKC1 WRAP53 TINF2 RTEL1
